Paper: PMC9886283 (part 35 of 238)
Gene lists read by software from the paper's tables and supplementary files (Rummagene). Names were converted to human gene symbols, whatever the organism studied; row order is not kept.

Column: Table1.XLSX-target_module_up_symbol-Unnamed_210
Caption: Click here for additional data file
Genes (2471): AAK1 AARS1 AASDHPPT AASS ABCA3 ABCB6 ABCC5 ABCE1 ABCF3 ABHD10 ABHD6 ABHD8 ACAA1 ACACA ACACB ACAD8 ACBD3 ACKR3 ACKR4 ACLY ACOT11 ACSS3 ACTB ACTMAP ACVR2A ADA2 ADAM11 ADAM17 ADAM8 ADAMDEC1 ADAMTS1 ADAMTS5 ADAMTS6 ADARB2 ADAT1 ADD3 ADGRB1 ADGRB2 ADGRE2 ADGRE5 ADGRF5 ADGRG1 ADGRL4 ADH5 ADI1 ADM2 ADO ADPRM ADRA2C ADRB2 ADTRP AFF4 AFG3L2 AGFG1 AGK AGL AGO1 AGO2 AGPAT4 AGPS AHCYL2 AHSA1 AIM2 AIMP2 AIRIM AK2 AKAP1 AKAP5 AKAP6 AKAP8L ALCAM ALDH1A3 ALDH3B1 ALDH5A1 ALDOC ALG13 ALG5 ALG6 ALMS1 ALOXE3 ALPK1 AMD1 AMOT ANAPC10 ANAPC13 ANAPC15 ANGPT2 ANKEF1 ANKRD10 ANKRD12 ANKRD2 ANKRD26 ANKRD28 ANO10 ANO2 ANP32B ANP32E ANXA7 ANXA9 AOPEP AP1AR AP2B1 AP3B2 AP3M2 AP3S1 AP4E1 AP5Z1 APBB2 APC APLNR APOBR APOE APOL2 APPBP2 AQP5 AQR ARAF ARAP1 ARAP2 AREL1 ARF5 ARFIP2 ARGLU1 ARHGAP25 ARHGAP33 ARHGAP35 ARHGEF10 ARHGEF4 ARHGEF7 ARHGEF9 ARID3A ARID5B ARIH1 ARL14 ARL15 ARL6IP4 ARL8B ARMC6 ARMCX2 ARMCX4 ARMCX6 ARPC1B ARPC5L ARSD ART4 ARVCF ASAH1 ASAP3 ASB9 ASCC3 ASF1B ASH1L ASIC2 ASIC3 ASPM ASPN ASTE1 ASTN2 ASXL1 ATAD2 ATAD2B ATAD3A ATF2 ATG14 ATG2A ATOSB ATP13A2 ATP1A1 ATP2B2 ATP5F1A ATP5F1C ATP5F1E ATP5MC3 ATP5PO ATP6AP1 ATP6V0E1 ATP6V1A ATP6V1B2 ATP6V1D ATP9A ATR AUNIP AURKA AVPI1 AVPR1A AZIN1 B2M B3GNT4 B4GALNT1 BACE2 BAG3 BAG4 BAG5 BAIAP3 BAX BAZ1A BBS10 BBS9 BCAM BCAT2 BCL10 BCL7A BCL7B BCLAF1 BDH2 BEAN1 BECN1 BEST1 BGN BID BIRC5 BLCAP BLK BLMH BLTP2 BLVRA BMAL1 BMPR2 BNIP3L BORCS6 BRAF BRAP BRCC3 BRD3 BRD9 BRF1 BRPF1 BRSK2 BRWD1 BSDC1 BSPRY BTBD8 BTG1 BTN3A2 BUB1B BUB3 BZW1 C10orf88 C10orf95 C12orf43 C1GALT1 C1QBP C1S C1orf159 C1orf174 C1orf35 C21orf91 C2CD2 C2CD2L C2orf42 C5 C5AR1 C5orf15 CA10 CA4 CA8 CAB39L CABP1 CACNA1C CACNA1H CACNA2D2 CACNG2 CACNG3 CACNG4 CACTIN CACYBP CADM1 CADM4 CALCOCO1 CALM3 CALR CALU CAMK1G CAPN1 CAPN11 CAPNS1 CAPRIN1 CAPZA1 CAPZA2 CARD9 CARF CARHSP1 CARS1 CARTPT CASC3 CASK CASP10 CASP2 CASP5 CASS4 CAV2 CBFA2T2 CBFA2T3 CBFB CBLB CBLN1 CBR3 CBX4 CCDC121 CCDC134 CCDC177 CCDC181 CCDC22 CCDC28A CCDC28B CCDC51 CCDC88A CCDC88C CCDC92 CCKBR CCL11 CCL18 CCL2 CCL4 CCNA1 CCNA2 CCNB2 CCND1 CCNF CCNJ CCR2 CCRL2 CCT2 CCT4 CCT7 CCT8 CD151 CD163 CD200 CD2BP2 CD36 CD37 CD48 CD52 CD58 CD6 CD74 CD79B CD81 CD84 CD86 CD93 CDC123 CDC14A CDC42BPA CDCA4 CDH1 CDH15 CDH2 CDH20 CDH3 CDIP1 CDK1 CDK5 CDK5R1 CDK6 CDK7 CDKN1A CDON CDS1 CDYL CEBPA CEBPD CEBPZ CELSR1 CEMIP2 CENPE CENPI CENPN CEP164 CEP170B CEP192 CEP57 CEP70 CERS2 CERS4 CERS6 CES1 CES2 CFAP46 CFLAR CGRRF1 CHAC1 CHD3 CHD5 CHEK2 CHERP CHGA CHI3L1 CHKB CHL1 CHMP3 CHMP6 CHMP7 CHN1 CHORDC1 CHRD CHRNA10 CHST7 CIAO3 CILK1 CINP CIRBP CIRSR CKS1B CKS2 CLCN7 CLDND1 CLEC10A CLEC4A CLINT1 CLN3 CLN8 CLPP CLPX CLSTN1 CLSTN3 CLTC CLTCL1 CLUH CMC2 CMTM6 CNDP2 CNGA1 CNKSR1 CNKSR2 CNN1 CNNM2 CNOT3 CNOT4 CNOT7 CNOT9 CNPPD1 CNPY3 CNR1 COA1 COA3 COL1A1 COL3A1 COL4A5 COL5A3 COL7A1 COL9A2 COLQ COMMD10 COMMD8 COPB1 COPE COPS3 COPS7A COPZ1 COPZ2 COQ10B COQ4 COQ8A CORO2B CORT COX6B1 CPA3 CPLX2 CPNE1 CPSF7 CPVL CRB1 CREBBP CRELD1 CRELD2 CRHR1 CRIP1 CRLF3 CRTAP CRYBG3 CSDC2 CSE1L CSF3 CSK CSNK1D CSNK1E CSRNP2 CSRNP3 CST7 CSTA CTDP1 CTH CTLA4 CTNNAL1 CTNNB1 CTNS CTRL CTSA CTSB CTSW CUBN CUEDC2 CUL1 CUL3 CUL9 CWH43 CXCL1 CXCL2 CXCR4 CYB5B CYBC1 CYC1 CYFIP1 CYP1B1 CYTH1 CYTH2 CZIB DAAM1 DAAM2 DAB2 DAP DAPK3 DARS1 DAXX DBF4 DCAF17 DCK DCLK2 DCP2 DCPS DCTD DCTN4 DDAH2 DDIT3 DDRGK1 DDX10 DDX27 DDX39A DDX43 DDX46 DDX49 DDX60 DEFB1 DELE1 DENND1B DENND2A DENND2D DENND4B DENND5B DENND6B DENR DEPDC5 DERL2 DET1 DFFA DFFB DGCR8 DGKA DGKG DGLUCY DHDDS DHFR DHRS1 DHX15 DHX16 DHX32 DIAPH1 DIAPH2 DIP2A DIPK2B DIS3 DKC1 DKK1 DKK3 DLC1 DLD DLG5 DLGAP5 DMAC2L DMTF1 DNA2 DNAAF1 DNAAF2 DNAAF5 DNAH17 DNAH7 DNAI7 DNAJA1 DNAJB4 DNAJB9 DNAJC10 DNAJC12 DNAJC6 DNAJC9 DNM3 DOCK4 DOCK9 DOK2 DOK3 DOLK DONSON DOP1B DPEP1 DPEP2 DPP4 DPY19L4 DPYD DRAP1 DRC3 DROSHA DSC1 DSTYK DTL DUS2 DUSP11 DUSP12 DUSP22 DUSP4 DUSP5 DYNC1LI1 DYNLT1 DYNLT3 DYRK1A DYRK1B DYRK3 E2F2 E2F4 E4F1 EAPP EBNA1BP2 EBP ECD ECHS1 ECI2 EDEM1 EDIL3 EDNRB EEF1A1 EEIG1 EFCAB11 EFCAB14 EFHD2 EFNB1 EGF EGLN1 EGR1 EHD1 EHMT1 EHMT2 EI24 EIF2B1 EIF3D EIF3E EIF3F EIF4A2 EIF4B EIF4EBP1 EIF5A2 EIF6 ELAVL3 ELF5 ELMO1 ELMO3 ELN ELOA ELOC ELOVL6 EMCN EMD EMP1 ENC1 ENOPH1 ENTPD4 ENTPD7 ENTR1 EPAS1 EPB41L4A EPB41L5 EPHA2 EPHA5 EPM2A EPN3 EPS8L1 ERAL1 ERAP1 ERBB3 ERCC1 ERG28 ERICH1 ERLIN2 ESD ESM1 ESPL1 ESR2 ETF1 ETFDH ETHE1 ETNK1 ETV1 ETV3 ETV7 EVL EXOC1 EXOC5 EXOSC2 EXOSC8 EXOSC9 EXT1 EXTL1 EYA1 EYA3 EZH2 FA2H FABP3 FADD FADS2 FAIM FAM110B FAM111A FAM114A1 FAM131A FAM149B1 FAM20B FAM216A FAM50A FAM8A1 FANCC FANCG FARP1 FASN FASTK FASTKD1 FAT1 FAT4 FBLN5 FBXL2 FBXL7 FBXO11 FBXO28 FBXW4 FDFT1 FEZF2 FGD2 FGF12 FGFR3 FGGY FGR FH FHL2 FHL5 FKBP3 FKBP5 FKBP9 FLAD1 FLOT2 FLRT2 FLT4 FOCAD FOS FOXI1 FOXJ3 FOXN2 FOXO3 FOXO4 FOXP3 FPGS FPR2 FRAT1 FRMPD4 FRS3 FTL FUCA1 FUT2 FUT3 FXYD3 FXYD7 FZD1 FZD7 FZD9 G3BP1 G6PD GAA GAB1 GABARAPL1 GABBR1 GABPB1 GABRA3 GABRA4 GABRB1 GABRB3 GABRD GABRE GABRG2 GAD2 GADD45A GADD45B GAL3ST1 GALNS GALNT7 GALT GAMT GAR1 GAS7 GATD3 GCHFR GCK GCKR GCLC GCLM GCNT3 GDAP1L1 GDAP2 GDI1 GDI2 GDPD3 GDPD5 GEMIN2 GEMIN4 GFAP GFOD1 GFPT1 GGA2 GGCT GGNBP2 GHR GID4 GIPC1 GJA5 GJC2 GK GLB1 GLCE GLG1 GLI2 GLI3 GLRX GLRX2 GLRX3 GLRX5 GLS2 GLT8D1 GLT8D2 GM2A GMDS GMIP GMNN GNA11 GNA15 GNAI1 GNAI3 GNB1 GNB2 GNB5 GNG12 GNG13 GNL3 GNPDA1 GNS GOLGA1 GPALPP1 GPATCH3 GPC1 GPD1 GPER1 GPI GPNMB GPR107 GPR137B GPR3 GPR37 GPR4 GPR87 GRAMD1C GRHL2 GRIA1 GRIK1 GRIN1 GRM1 GRM3 GRM5 GRN GRSF1 GRTP1 GSDMD GSK3A GSS GSTM3 GSTM4 GTF2B GTF2E1 GTF2H5 GTF2IRD1 GUCY1A1 GYG1 GYPC H2AC13 H2AC6 H2AZ2 H2BC11 H2BC12 H2BC21 H2BC9 H3-3B H6PD HACD1 HACD2 HACL2 HAPLN2 HARS2 HAUS4 HAX1 HCCS HCFC2 HCN2 HDAC1 HDAC11 HDAC2 HDAC4 HDAC5 HDAC7 HDHD3 HDLBP HEATR6 HECA HECTD3 HERC6 HERPUD1 HES2 HEXA HGS HHEX HIC1 HIC2 HIF1A HINFP HIP1 HK2 HK3 HLA-DQB2 HLA-DRA HLCS HLTF HLX HMBS HMGA2 HMGCL HMGCR HMGN3 HMMR HMOX1 HNRNPA1 HNRNPA2B1 HNRNPD HNRNPF HNRNPH1 HNRNPH3 HNRNPM HNRNPUL1 HOMER1 HOXA1 HOXA10 HOXA11 HOXA3 HOXA7 HOXC4 HOXC5 HOXC6 HPCAL1 HPF1 HPR HPS1 HPS6 HRH3 HROB HS2ST1 HSD17B10 HSD17B3 HSD17B6 HSD17B8 HSF4 HSP90AB1 HSPA1L HSPA2 HSPA4 HSPA4L HSPA8 HSPB8 HSPBAP1 HSPD1 HSPH1 HTR1E HTRA1 HTT HYI HYOU1 IBTK ICMT ID1 ID2 IDE IDI1 IFI6 IFIH1 IFIT1 IFITM2 IFNGR1 IFT25 IFT57 IGF1 IGF2R IGFBP3 IGFBP6 IGHMBP2 IGSF1 IK IKBKB IKZF5 IL10RA IL11 IL13RA1 IL1B IL1RAPL1 IL20RA IL23A IL33R IL36R IL6 IL6ST IL7 IMP3 IMPDH1 IMPDH2 ING4 INHBA INKA2 INSIG2 INTS3 INTS5 IPO9 IQSEC2 IRAK1 IRAK3 IRF6 IRF7 IRF9 ISCU ITCH ITGAL ITGAM ITGB3BP ITGB5 ITPKC ITPR1 JADE1 JADE2 JAG1 JAG2 JAK3 JAM3 JCAD JCHAIN JHY JPT1 KANSL1L KARS1 KAT6B KATNIP KCNA1 KCNAB2 KCNAB3 KCNC4 KCNIP1 KCNJ3 KCNJ6 KCNJ9 KCNK3 KCNMB2 KCNMB4 KCTD12 KCTD15 KCTD17 KCTD7 KCTD9 KDM1A KDM2A KDM3B KDM4D KDM5A KDM8 KDR KEAP1 KHDC4 KHDRBS1 KHDRBS2 KIAA0753 KIAA1549L KIF11 KIF14 KIF17 KIF20B KIF22 KIF2C KIF5A KIF5C KIRREL1 KIT KLC1 KLF12 KLF2 KLF4 KLHDC2 KLHDC8A KLHL26 KLHL4 KLHL9 KLK1 KLRC3 KMT5A KNOP1 KPNA2 KPNA4 KREMEN2 KRT10 KRT32 KRT37 KRT75 KRT76 KRT9 L2HGDH LAD1 LAIR1 LAMB4 LAMC1 LAMTOR3 LANCL1 LARP1 LARP4 LARP6 LARS2 LCN2 LDAF1 LDAH LEP LEPR LETM1 LGALS8 LGALSL LHFPL6 LILRA5 LILRB4 LIN37 LIN7A LIN7B LLGL1 LMAN1 LMNB1 LMO3 LMO7 LMTK1 LNPEP LPAR2 LPAR3 LPAR6 LPIN1 LRCH3 LRP10 LRPAP1 LRRC15 LRRC2 LRRC40 LRRC42 LRRC47 LRRFIP1 LRRFIP2 LRRN2 LSM2 LSM4 LSM6 LSM7 LSM8 LSS LTB LTBP3 LTF LUC7L LUZP2 LY75 LY96 LYL1 LYN LYPLA1 LYZ LZTR1 MACO1 MACROH2A1 MACROH2A2 MAGEL2 MAGI2 MAGOHB MAK16 MAL MAN1B1 MAN2A1 MANSC1 MAOB MAP2 MAP2K2 MAP3K10 MAP3K11 MAP3K4 MAP3K5 MAP3K7CL MAP4 MAP4K1 MAP7D3 MAPK1 MAPK13 MAPK1IP1L MAPK3 MAPK7 MAPK8 MAPKAPK3 MAPKBP1 MAPRE3 MAST1 MAST2 MATR3 MAU2 MBD2 MBD4 MBOAT2 MBTD1 MBTPS1 MC4R MCAT MCM6 MCOLN1 MCOLN3 MCRS1 MCTS1 MCUR1 MDH2 MDN1 ME1 ME2 MEAK7 MECP2 MED12 MED13L MED17 MED18 MED21 MED22 MED6 MED9 MELK MEOX2 METAP1 METRN METTL2B METTL8 MFAP2 MFF MFGE8 MFN2 MGAT1 MGAT3 MGLL MIA3 MICA MICAL2 MICALL1 MID1IP1 MID2 MIEF1 MIER2 MIIP MILR1 MINDY1 MINK1 MIS12 MIS18A MKI67 MKLN1 MKNK1 MKRN2 MKS1 MLEC MLF1 MLLT11 MLST8 MLX MLYCD MMADHC MMD MMP1 MMP2 MMP24 MMP27 MMP28 MMP9 MMUT MNAT1 MOAP1 MOCS1 MORC4 MOSPD3 MPRIP MPZ MPZL2 MRPL11 MRPL12 MRPL17 MRPL18 MRPL20 MRPL3 MRPL33 MRPL34 MRPL35 MRPL42 MRPS16 MRPS30 MRPS31 MRPS33 MRPS35 MRPS7 MRS2 MS4A2 MSANTD2 MSH2 MTFR1 MTG1 MTHFD2 MTM1 MTMR12 MTMR2 MTMR6 MTNAP1 MTO1 MTOR MTSS1 MTSS2 MTUS2 MUTYH MVB12B MVK MX1 MYB MYBL1 MYC MYCBP MYCBP2 MYD88 MYL6 MYL9 MYO16 MYO19 MYO1D N4BP1 N4BP3 NAA50 NAB2 NAP1L2 NARF NARS1 NAV2 NAXD NBR1 NCBP1 NCOA4 NDC1 NDC80 NDEL1 NDRG3 NDUFA1 NDUFA9 NDUFAB1 NDUFAF3 NDUFB11 NDUFB2 NDUFC1 NDUFS1 NDUFS3 NDUFS7 NECAP2 NECTIN1 NEK11 NEK4 NELFA NELFE NEU1 NEU3 NEUROD6 NFATC4 NFE2 NFE2L3 NFIL3 NFIX NFKBIA NFKBIL1 NIF3L1 NIP7 NIPA2 NIPAL2 NIPBL NIT1 NKAIN1 NLRP1 NLRP3 NMB NME3 NME7 NNT NOCT NOD1 NOD2 NOL11 NOL4 NOL9 NOP16 NOP53 NOP56 NOTCH1 NOTCH4 NOVA2 NOX4 NPDC1 NPEPPS NPL NPM3 NPR3 NR1H2 NR2F2 NR4A1 NR4A3 NR5A2 NR6A1 NRBF2 NRDC NRDE2 NRG1 NRG2 NRIP1 NRIP2 NRSN2 NSD2 NSD3 NSG2 NTF3 NTSR2 NUCKS1 NUDCD3 NUDT1 NUDT18 NUDT9 NUMA1 NUP205 NUP43 NUP54 NUP62 NUP85 NUP93 NVL NXPE3 NXPH3 NXPH4 NXT2 ODR4 OIP5 OLA1 OLR1 OMD OPA3 OPRL1 OR10H3 OR12D2 OR12D3 ORAI3 ORC2 ORM1 ORMDL2 OSBPL2 OSER1 OSGIN1 OXSR1 P2RX1 P2RX7 PA2G4 PACSIN3 PAFAH1B1 PAFAH1B3 PAFAH2 PAICS PAK1 PAK6 PAM16 PANK3 PANK4 PAOX PAPSS1 PARD6A PARG PARP2 PARP4 PARVA PAWR PAX6 PBK PBX1 PBXIP1 PCCA PCDH1 PCDH8 PCDHGC3 PCGF2 PCK1 PCMT1 PCSK2 PCYT1B PDCD2 PDE1B PDE7B PDGFRB PDHA1 PDIA4 PDIA5 PDK1 PDP1 PDS5B PDXDC1 PDZD7 PECR PEF1 PERP PEX11A PEX5 PFDN4 PFKFB1 PFKP PGAP1 PGAP6 PGD PGM1 PGPEP1 PHF1 PHF11 PHF2 PHF8 PHGDH PHKA1 PHKG2 PHLDA1 PHLDA2 PHTF1 PI4K2A PI4KA PIAS2 PIBF1 PIGB PIGG PIGN PIK3CA PIK3R3 PIK3R4 PIP4K2B PITRM1 PITX2 PKIG PKM PKMYT1 PLA2G12A PLA2G4A PLAAT4 PLAT PLCB2 PLCB3 PLCG1 PLCG2 PLCH2 PLCL1 PLEKHA6 PLEKHG3 PLEKHH3 PLEKHM1 PLIN3 PLK1 PLLP PLOD3 PLP1 PLPP3 PLPPR1 PLS1 PLSCR1 PLXNA1 PLXNB3 PMF1 PMPCA PMVK PNISR PNP PNPLA6 POLE2 POLE3 POLQ POLR1C POLR2D POLR2F POLR2G POLR2I POLR3B POLR3G POLRMT PON2 POP1 PORCN POSTN POT1 POU2F1 POU3F3 PPARD PPFIA2 PPFIBP2 PPM1G PPP1CC PPP1R11 PPP1R13B PPP1R14B PPP1R2 PPP1R26 PPP1R8 PPP2R3C PPP4C PPT2 PRAF2 PRAMEF10 PRDM2 PRDX1 PRDX2 PRIM1 PRKAB2 PRKAG1 PRKAG2 PRKAR2A PRKCD PRKCH PRKCQ PRKDC PRKG1 PRKN PRKRA PRKX PRMT2 PRMT2IP PRMT5 PRNP PRODH2 PROS1 PROSER1 PRPF19 PRPH2 PRR15L PRRC2A PRRC2B PRSS12 PRSS16 PSAT1 PSD PSG2 PSMA3 PSMB1 PSMB2 PSMB8 PSMC2 PSMC3IP PSMD10 PSMD12 PSMD3 PSMD6 PSMD8 PSME1 PSME2 PSME3 PSME3IP1 PSMG2 PTBP1 PTBP2 PTCD3 PTCH2 PTDSS2 PTGES PTGES2 PTGES3 PTMA PTN PTOV1 PTP4A2 PTPA PTPN4 PTPN6 PTPN7 PTPRC PTPRCAP PTPRM PTPRO PTPRR PUM2 PUS1 PUS3 PUS7 PVR PXMP2 PXMP4 PYCARD PYGL PYGM QDPR RAB11B RAB11FIP2 RAB15 RAB21 RAB27A RAB31 RAB33A RAB33B RAB3A RAB40B RAB40C RAB4A RAB4B RAB6A RAB8A RABEP1 RABGAP1 RABGAP1L RABIF RABL3 RAC3 RACGAP1 RACK1 RAD23B RAD50 RAD51 RAD52 RAD54L RADX RAE1 RALB RALGAPB RALGDS RAMP2 RANBP10 RAP1B RAP1GAP RAPGEF3 RARRES2 RASA1 RASA3 RASL10A RASL11B RASL12 RBBP4 RBBP5 RBCK1 RBM14 RBM15B RBM26 RBM41 RBM5 RBM8A RBMS1 RCBTB2 RCC1 RCN1 RECQL REEP2 REEP5 RELA REM1 RENBP RER1 RETREG2 RETSAT RFXANK RGL1 RGS16 RGS19 RHBDL1 RHOA RIMBP2 RIMS2 RIN2 RING1 RIOX2 RIPOR1 RMI1 RNASEL RNF123 RNF13 RNF167 RNF170 RNF24 RNF34 RNF4 RNF44 RNPEP RNPS1 ROBO1 ROBO3 ROBO4 RPA1 RPA4 RPL12 RPL14 RPL15 RPL24 RPL26L1 RPL28 RPL30 RPL31 RPL36AL RPL37A RPLP0 RPN2 RPP38 RPRD1A RPS2 RPS23 RPS27A RPS29 RPS6KB1 RPS7 RPUSD2 RRAGA RRAGD RRM1 RRP1B RRP8 RRS1 RSAD2 RSF1 RSRC1 RTCA RTF1 RTF2 RTP4 RTRAF RUNX1T1 RUSF1 RUVBL1 RYR3 S100A12 S100A2 S100A5 S100P S100PBP SAC3D1 SACK1E SACM1L SACS SAFB2 SALL2 SAP30 SART1 SBF1 SCAMP1 SCAMP2 SCAMP3 SCAND1 SCCPDH SCG2 SCN2B SCN3B SCN7A SCNM1 SCNN1B SCO2 SCPEP1 SCRN1 SCYL2 SCYL3 SDAD1 SDC3 SDF2 SDHAF3 SDHB SEC24A SEC24C SEC24D SEC31A SEC61A1 SEC61B SEC63 SECISBP2 SEL1L SELENBP1 SELENOP SELL SEMA3C SEMA4F SENP3 SEPHS1 SEPHS2 SERPINB8 SERPINE2 SERPINF1 SERTAD3 SESN1 SETBP1 SETDB1 SF3B1 SF3B3 SF3B4 SF3B5 SFMBT1 SFRP1 SFSWAP SFXN1 SFXN3 SGCG SGSH SH2B3 SH2D1A SH2D3A SH3BGR SH3GL2 SH3TC2 SH3YL1 SHCBP1 SHFL SHISAL1 SHLD2 SHOC2 SHQ1 SHROOM2 SIDT1 SIGLEC7 SIGLEC9 SIRPA SIRT1 SIRT4 SIRT7 SIT1 SKAP2 SKIC8 SLC10A3 SLC11A2 SLC12A4 SLC12A5 SLC12A9 SLC14A1 SLC15A2 SLC16A2 SLC1A2 SLC1A3 SLC1A4 SLC22A5 SLC24A2 SLC25A1 SLC25A13 SLC25A15 SLC25A24 SLC25A28 SLC25A37 SLC27A2 SLC27A5 SLC28A3 SLC2A10 SLC2A11 SLC2A3 SLC2A8 SLC31A1 SLC35A3 SLC36A1 SLC37A1 SLC37A4 SLC38A10 SLC39A14 SLC43A3 SLC48A1 SLC4A1AP SLC5A6 SLC7A11 SLC8A2 SLC9A2 SLC9A7 SLC9A8 SLCO2A1 SLFN12 SLIT2 SLK SMAD2 SMAD3 SMARCE1 SMC4 SMG1 SMG6 SMNDC1 SMS SMUG1 SMURF1 SNAI1 SNAP23 SNAP25 SNAP29 SNAPC3 SNAPC5 SNCA SNCG SND1 SNF8 SNRNP25 SNRPC SNRPD1 SNRPF SNRPG SNUPN SNX1 SNX11 SNX13 SNX16 SNX17 SNX27 SNX6 SOAT1 SOCS2 SORBS1 SORBS3 SORD SOS1 SOS2 SOX13 SOX17 SOX18 SOX2 SP110 SPAG5 SPART SPATA20 SPC25 SPDL1 SPG21 SPG7 SPIDR SPINT1 SPOCK3 SPSB3 SPTAN1 SPTBN1 SPTLC2 SPTSSA SQOR SREBF1 SRGN SRM SRP14 SRRM1 SRSF3 SS18L2 SSBP1 SSBP2 SSBP3 SSH3 SSPN SSR2 SSX7 ST3GAL5 ST6GALNAC2 ST8SIA5 STAP2 STARD3 STAU2 STEAP1 STEEP1 STIM1 STIMATE STK17A STK25 STK38L STK39 STMN1 STMN4 STON1 STRAP STRN3 STX12 STX4 STX7 STXBP1 STXBP3 STXBP5L STYK1 SUCLA2 SULT1A2 SUPT4H1 SUPT7L SUSD6 SUZ12 SVEP1 SVIL SYDE1 SYK SYNE2 SYNE3 SYNJ2 SZRD1 TAB2 TACC2 TACC3 TAF1A TAF1C TAF4 TAF4B TAF6L TANC2 TAOK2 TASOR2 TBC1D12 TBC1D2 TBC1D31 TBC1D4 TBC1D5 TBL1X TBP TBR1 TBX1 TBX2 TBX3 TBX6 TBXA2R TCEAL9 TCERG1 TCF3 TCF7L1 TCIM TCN1 TCP1 TCP11L1 TCTN1 TDG TDP1 TDRKH TEF TEK TEKT2 TENT5A TERF2IP TERT TESK1 TEX10 TF TFB2M TFCP2L1 TFDP1 TFDP2 TFE3 TFG TFIP11 TGFB3 TGIF2 THADA THAP10 THBD THOC7 THRA TICAM1 TIE1 TIMM13 TIMM8A TIMM8B TIMP2 TIPIN TJAP1 TJP2 TK1 TK2 TKFC TLE1 TLE3 TLK1 TLR1 TLR3 TM4SF5 TMA16 TMCC2 TMCO1 TMCO6 TMED5 TMEM106C TMEM109 TMEM11 TMEM140 TMEM147 TMEM160 TMEM161A TMEM177 TMEM183A TMEM185B TMEM214 TMEM242 TMEM254 TMEM33 TMEM35A TMEM39B TMEM40 TMEM41B TMEM70 TMEM74B TMEM80 TMPO TMPRSS2 TMX1 TMX4 TNFAIP3 TNFRSF10B TNFRSF11B TNFSF9 TNIP2 TNN TNNI2 TNPO1 TNS1 TOE1 TOLLIP TOMM40 TOP2A TOP2B TOR3A TPD52 TPD52L1 TPGS2 TPM2 TPM4 TPRA1 TRAF4 TRAF6 TRAK1 TRAM2 TRAPPC11 TRAPPC6A TRAPPC8 TRAPPC9 TREM2 TRHDE TRIAP1 TRIB1 TRIB3 TRIM13 TRIM21 TRIM23 TRIM24 TRIM28 TRIM32 TRIM36 TRIM45 TRIM46 TRIP12 TRIP4 TRIP6 TRMT1 TRMT1L TRMT61A TRMU TRPC4 TRPC6 TRPV2 TRRAP TSC1 TSC22D3 TSGA10 TSKU TSLIG3A TSPAN13 TSPAN3 TSPAN6 TSPAN8 TSPYL1 TSPYL2 TSR1 TST TTK TTLL5 TUBA8 TUBB TUBB2A TUBGCP5 TUFT1 TUT1 TUT4 TUT7 TXLNA TXN2 TXNL4B TXNRD1 TXNRD3 TYK2 TYMS TYW2 TZMP1 U2SURP UAP1 UBE2E1 UBE2K UBE2L6 UBE2S UBE2Z UBFD1 UBL4A UBQLN2 UBXN1 UBXN4 UBXN7 UCN UCP2 UFC1 UFM1 UFSP2 UGCG UGGT2 ULBP2 ULK1 ULK2 UNC119B UNC13B UNC45A UNC50 UNC5B UNG UPF3A UQCC1 UQCRQ UROD UROS USB1 USP24 USP27X USP32 USP33 USP48 USP6NL USP7 UTP11 UTP25 UTP3 UTRN UVRAG VANGL1 VAPB VASH1 VAV1 VAV2 VAV3 VBP1 VCL VCP VDAC1 VGLL4 VHL VIP VIPR1 VLDLR VPS13B VPS16 VPS33B VSIG10 VWA5A VWA8 VWF WASHC4 WASHC5 WBP11 WDHD1 WDR11 WDR12 WDR19 WDR25 WDR26 WDR45 WDR47 WDR6 WDR7 WDR74 WDR76 WDR91 WDTC1 WFS1 WIF1 WIPI1 WNT4 WNT5B WNT6 WSB2 WWP2 XDH XPO1 XPO7 XPOT XRCC5 YAF2 YARS1 YIPF3 YIPF4 YIPF5 YPEL1 YRDC YTHDF1 YTHDF2 YTHDF3 YWHAB YWHAH YWHAQ YY1AP1 ZBBX ZBTB22 ZBTB3 ZBTB44 ZBTB7B ZC3H12A ZC3H15 ZCCHC2 ZDHHC24 ZER1 ZFHX3 ZFP2 ZFP37 ZFPM2 ZFR2 ZHX2 ZIC1 ZMIZ1 ZMYND8 ZNF106 ZNF112 ZNF117 ZNF143 ZNF146 ZNF154 ZNF174 ZNF180 ZNF184 ZNF200 ZNF225 ZNF226 ZNF235 ZNF239 ZNF250 ZNF253 ZNF268 ZNF274 ZNF280B ZNF280D ZNF318 ZNF34 ZNF394 ZNF395 ZNF408 ZNF415 ZNF419 ZNF423 ZNF430 ZNF440 ZNF442 ZNF467 ZNF500 ZNF550 ZNF580 ZNF586 ZNF589 ZNF623 ZNF654 ZNF667 ZNF672 ZNF696 ZNF74 ZNF79 ZNF839 ZNF93 ZSWIM1 ZSWIM8 ZZEF1
